Paper: PMC10611615
Gene lists read by software from the paper's tables and supplementary files (Rummagene). Names were converted to human gene symbols, whatever the organism studied; row order is not kept.

Column: 428_2023_3596_MOESM1_ESM.xlsx-Supp_2_NGS-Unnamed_4
Caption: XT; Ventana/Roche, AZ, USA. Details regarding the immunohistochemical stainings are given in Supplementary Table **1**  Supplementary file1 (XLSX 18 KB)
Genes (25): AKT2 ANKRD26 ARID1B ASXL1 AXL BRIP1 CHD2 ERBB3 FAT1 HGF KIT MSH3 MTOR NOTCH4 NUP93 PIK3R3 PMS2 PTPN11 RANBP2 RICTOR SDHA SNCAIP TOP2A TYR XRCC2
